Paper: PMC7981259
Gene lists read by software from the paper's tables and supplementary files (Rummagene). Names were converted to human gene symbols, whatever the organism studied; row order is not kept.

Column: v1.xml-Table_1-Gene
Genes (20): AMIGO2 CAVIN2 COL6A3 FN1 GAL IFI44 IFI6 IL32 KISS1 PLAU PODXL PSMD2 SEC11C SERPINE2 SPINT2 SPOCK1 TAOK1 TENM2 TGM2 TUBB2A
